Paper: PMC6899450 (part 1 of 2)
Source: Rummagene, which extracts columns of genes from supplementary tables. Genes are given as human symbols even where the study used another organism, and not in the table's order.

Column: mmc2.xlsx-Sheet_1-Gene_Name
Caption: highlight the overlapping and unique transcriptional signatures elicited by these 3 stimulations (Figures 4A–4C; **Table S1**)  Table S1. Transcriptional Alterations in MAIT Cells in Response to TCR, C, or Combined (TC) Stimulations, Related to Figure 4Sheet 1 lists all the genes whose expression was significantly altered by the different stimulations compared to untreated (UT) MAIT cells. For each gene, p value, false discovery rate (FDR), and fold change are listed. Sheet 2 contains a list of 89 genes, whose expression changed, regardless of which stimulation as used
Genes (126): SMS, HIVEP3, SNX9, UTS2, MYB, CHAC1, IL2RA, SPHK1, TNF, WARS1, BHLHE40, AGMAT, HIC1, TRAF1, SHF, PTPN7, EPAS1, CCL4, REL, ARHGAP31, CSF1, IL21R, ESPL1, ZBED2, MFSD2A, LINGO4, EBI3, KLF10, BATF3, NR4A1, DNAJB5, ZFHX2, SEMA7A, SGPP2, IL23R, PSAT1, CRTAM, BCAT1, RBPJ, EGR1, C2CD4A, PMAIP1, CLIC4, AGRN, CCL3, LAYN, CCL4L1, SPRY2, TRAF4, POU2F2, NCS1, LIF, TNFRSF13C, IER3, METTL1, BTG2, GPT2, EGR2, SLC6A9, CCL4L2, NDFIP2, TRIB1, TMEM217, NAPSA, CCL3L1, BACH2, MTHFD1L, CD83, FURIN, CCR4, SGK1, CCL20, SPRY4, NR4A3, PKM, NFKB1, NFKBIA, ID3, TNFRSF4, TNFRSF18, CD82, SERPINE2, EGR3, FAM167A, ANKRD33B, HOXB9, CENPM, VEGFA, RELB, SLC41A2, AK4, ICAM1, STX11, ASB2, FEZ1, PTPN6, VDR, TAGAP, NAMPT, FBXO27, SHMT2, NR4A2, NFKB2, MKX, ULBP1, CD69, MYO1B, DUSP4, MAFF, SLC1A5, SDC4, BCL2A1, NFKBID, RASGRP2, TNFRSF9, ACTN1, IRF4, SLC43A2, HPDL, RGS16, IRF8, NINJ1, SPRED2, DUSP5, GNG4, FCGBP

Column: mmc2.xlsx-Sheet_1-Gene_Name_1
Genes (955): CDKN1A, HOMER1, ZNF692, B4GALT2, RBFOX2, P2RY14, SF3B5, SLAMF6, PRAG1, ZC3H6, SDC4, CHAC2, ZC3H12A, LGALS3, ATF4, UBXN8, HAPLN3, TUBB2A, CNR2, PCMTD2, ST8SIA4, TNF, ZNF554, CCDC85C, TACC3, TEF, TNFRSF13C, SURF4, BTBD2, YPEL2, LTB4R, CCT7, GRPEL1, IFRD2, XRCC4, CCL5, NSG1, PSMD14, EPRS1, BATF3, TAF1B, NEDD4, SREBF1, RABGAP1L, GCH1, HOXB9, EIF2B3, PLA2G6, FCMR, IDI1, OBSCN, ENO1, DOCK10, GALNT12, DNAJC3, VDAC1, FDXR, SNX10, UFM1, PGAP3, CRELD2, NR1D1, PRDX4, JAML, HYOU1, AKAP8L, SIGIRR, KGD4, BCAT1, TNFAIP8, SLC25A22, ANO8, ZNF846, LARP4, MAP3K8, BHLHE40, SLC39A14, UTS2, BCL2L1, UTP11, GOLGA8B, TRMT6, TBCD, TPRG1, CTPS1, RIMBP3B, EGR2, PATL2, SLF1, USP12, TXNDC17, EBI3, ZNF792, FNDC3B, ENG, CISD1, ITK, CHPF, CD5, PSMD8, SEC24A, PSMD12, IGFBP4, PIGW, LYRM4, MRTO4, RBL2, IL7R, SLC16A6, GAS7, TIMM10, GK, BATF, CEP68, EPHA1, CEBPB, SPC24, ATP1B3, SCML2, USP13, SOD2, DUSP1, CKS2, RANBP1, SELENOS, LMTK3, ACOT7, CD274, SCFD2, SAMD3, PLCD1, TPM4, PDK1, IRAG2, MMP25, SH3BP5, PTMS, SELENOK, SESN3, TTC7B, EIF4A1, PRX, TLE1, KPNA2, PARP10, CDK6, BTLA, SLC27A2, GDPD5, PLEKHF1, ZBTB32, TJP3, S1PR5, PLAC8, ABHD15, SYNM, RRBP1, RALGPS1, ZNG1A, IL17RE, ASPH, BOLA2B, SLC7A1, SBNO2, SLC25A53, DENND11, CCR1, CHCHD2, ADA2, CYP51A1, SRM, TNK1, SLC35E2B, RSL24D1, MICAL2, AK2, HPDL, ZMAT1, PMAIP1, TSPOAP1, PRKCA, ID2, CD40LG, ZCCHC18, TMC8, RGS1, ICOS, CERS6, CCND2, NLRC3, TMIGD2, GALNT6, SLC6A9, SGSM2, CRTC1, CLIC4, PTTG1, SPAG1, AGMAT, TXNRD1, PSMD1, WDR27, NPTXR, PIK3IP1, SFXN3, ILF2, PIM1, CCDC136, LY9, DRC9, NKD1, MAFF, NOP10, DHX58, TWSG1, SEMA4C, SLC29A1, PCNX2, ARID3A, SLC3A2, DTX4, XBP1, CAMK2G, CLDN15, CARF, EIF3CL, PSAT1, NSMF, CTPS2, CCND3, IRF4, PDGFA, VARS1, ENGASE, WARS2, SLC1A5, AGK, CISH, THBS3, SORL1, ZFP36L2, LAG3, IER3, ETV5, HPCAL4, MTHFD2, PSMC4, PTS, ACBD4, TMEM71, CPD, PIM3, SLA2, CDK4, IL22, ARCN1, FBLN5, SOCS3, PDIA6, PDCD1, ELOC, CCT5, NAMPT, CDHR1, BLM, ACO2, MVB12B, RBBP8, ESF1, LRP8, NFE2L1, TUBE1, IER5, IDUA, MYBL1, ADAM22, F2R, NBPF15, ADAM19, YPEL1, MAP3K20, SPOCK2, METTL1, SPNS3, MLLT3, GNG2, LTK, TSC22D3, INSIG1, IL2RA, AMIGO1, CHAC1, ABTB3, RND1, HSP90AA1, SRPRB, NUP58, BCL2A1, SALL2, TRAF4, MYO1F, HMOX1, ADPRH, PRDX1, ABTB1, IL15RA, CYP4F22, POU6F1, CARS1, TOMM40, ANKAR, SMS, METRNL, CRIM1, STARD5, RORC, SHISAL2A, RCN1, KLHL24, BICDL1, THOC6, PFKFB3, NFKB2, PHLDA1, LIF, MDGA1, CXCR3, TMEM208, S1PR1, GZMH, PFDN2, TBXAS1, CCL20, RNF168, SYTL3, GZMB, RAB29, DNAJC25-GNG10, DDIT4, CPNE7, LPCAT4, FKBP4, SOX12, GTF3C6, EPHA4, TRANK1, UBE2N, SEMA4A, ECHDC2, LMNB1, POU2F2, PLEKHG3, CXCL16, ACTN1, CD69, PGAM1, CAND2, SCML4, ASB13, FERMT2, BOLA3, MAPK8IP3, TREML2, LYN, IFIT2, SPON1, TP53INP2, ANXA1, EEIG1, SELENOI, NLGN2, PYCARD, GPT2, MCUB, CYTIP, DCTPP1, PPA1, SYNE1, TRIM3, SLC25A45, PAK1IP1, CAPN12, TNFSF13B, PILRB, SLC16A1, CALR, ARHGAP31, MAPK6, HSPA5, HAX1, EBNA1BP2, SNRPD1, AKAP5, TSHZ3, MYB, CD226, DESI1, PCYOX1, PUS7, RIMBP3, NFKBIA, MAGOHB, EVL, MTHFD1L, TXN, BZW2, SLC25A23, IL6ST, MYO1B, SOCS1, YPEL3, PGGHG, SPTY2D1, PMVK, STAT4, MEGF6, SCD, CROCC, WIPI1, TUBA1C, CREM, BBS2, CCR4, CTSA, NMT2, GNG7, SNED1, AGO4, VLDLR, HUWE1, CPEB4, ABCA7, MRPL13, STIP1, UPP1, QTGAL, PSMB6, ZNF446, ARID5B, DNAJA1, AMDHD2, ANKRD33B, TRAM2, DUSP4, ICAM1, ODC1, STX11, RIOK1, ZNF862, OSM, GPR160, CD84, OSTC, TMEM64, ZFYVE9, XPO5, ARSB, PSMB3, CTSH, ABLIM1, TLCD3A, SNX33, PCK2, TFRC, SLC31A1, ACKR3, ACSS1, ATP8A1, CALHM2, NRBP2, IGFBP3, ELOVL6, MKX, POMP, ALYREF, ATM, PSMC2, TMEM63A, THRA, KIAA0513, ATP6V1C2, BCL9L, ARPC5L, WARS1, AHNAK, IL12RB2, SDF2L1, SYP, TRIM52, ACSL6, LRRC45, DUSP6, FABP5, ADRB2, IFT140, SEC24D, GBP5, TBC1D10C, GGT7, SAP30, ANO9, TCTN1, ABCA2, FURIN, DBP, CBFA2T2, CCL3L1, ZNF276, STARD4, PFDN4, CALU, ZNF831, JUN, SEC13, CTH, SAMSN1, GFPT1, PSMC3, COL5A1, HBEGF, MMP24, FTH1, LONP1, HSBP1L1, PGAM4, UBE2S, RDX, TNFRSF8, CLSTN3, FBXO6, LMAN1, IRF8, SRFBP1, DHRS1, RAN, MAGEE1, IL23A, SLC35G2, HSPA2, SESN2, BAK1, NEO1, PLEK, NFKB1, PSMB2, MIX23, DNAJB9, TENT5A, TCP11L2, AGAP1, CAPRIN2, FOXP3, MZF1, NRIP3, FLOT1, CD300A, SPPL2A, MTSS1, HMGB3, NPM3, NELL2, LDHA, TRIP10, POP1, AK4, NDFIP2, ACTR3, THBS1, CLPB, NCS1, MAK16, DPH2, BCL3, CTLA4, HSP90AB1, ACVR1B, IFFO1, CD70, TUBB4B, TCF7, STARD9, PASK, SERPINE2, SOCS2, SPRED2, IER5L, CRTAP, TFDP2, SEH1L, DYNC2H1, PLEC, INF2, YBX3, CFAP44, LDLRAP1, STMN3, OSBPL7, DDB2, NLN, TMEM204, CCDC86, ECE2, RASGEF1A, PPIF, DNAJB11, ZNRF1, MPPE1, CAMKK1, GDAP1, ADSL, EIF2S2, NDRG2, SNAI3, TLE2, SEC61G, LAX1, GNB5, TIFA, NANS, PSPH, TNFRSF12A, IARS1, MFGE8, SLC2A3, RAD54B, MYO1G, RASGRP2, UBXN11, NUDT15, BYSL, NOD1, TAGLN, PLEKHB1, VDR, NDUFAF2, SBK1, C3AR1, CD27, WHRN, PLAAT4, POLR3G, TUBA1B, NUDCD1, FOXP4, OTUD6B, FES, VEGFA, NFE2L3, CYCS, TNK2, PLD1, PRDM1, ENPP5, MPDU1, POLI, FAM117B, TRERF1, SEC23B, GNAO1, FICD, MPP1, PIM2, ACER2, IRS2, TRAF1, TK2, SRP54, AARS1, KIT, NOCT, RASA3, RTN4R, DDX21, TRAF3IP2, ZMYM3, PARVB, TPI1, HMGCS1, TPM1, RGS16, TTC16, PSMD3, CDYL2, PARP15, BOP1, SLAMF1, HDAC5, IL26, EIF4EBP1, KIF3B, UCHL3, SAMD12, ETF1, KCNN4, CSTF2, LYPLA1, INO80C, NFKBIZ, GOT1, FBXO32, GNPNAT1, SUB1, STON1-GTF2A1L, CCT2, C1QBP, CSF1, CPT1A, SGK1, TMED9, ZNF593, VAV1, RAPH1, CHN2, CD80, RAP1B, LRRC59, CD52, IL17F, KLF2, DUSP5, EIF1, PLEKHA7, GTPBP4, THAP8, MFSD2A, NFIL3, SLAMF7, CLIC1, TMEM107, UBALD2, B4GALT5, SLC16A3, CKAP2, IKBIP, MXD4, GPATCH4, CYP2U1, CCL3, ELL2, RNF166, TSC22D1, NTNG2, SUSD1, GTF2A2, SIRPG, GNA15, C2CD4A, GCHFR, ARF4, NDUFV2, SMARCD3, TMSB10, TIMM17A, RHPN1, SLCO4A1, SYNE2, RAB37, PHGDH, LTBP3, TRIB1, FKBP14, UBA7, VAMP1, JMJD4, PLAUR, TMEM65, SHMT2, HSPD1, EPAS1, PLXND1, ARRB2, TTC12, MSC, HSPA13, TBX21, TPX2, NDUFAB1, NUS1, TENT5C, VASP, TAF13, SLC25A32, SRD5A3, KBTBD8, HSF5, ZNF226, TPCN1, HASPIN, FCGRT, CELSR2, P3H3, FEZ1, ATP6V0B, LRFN1, GOLGA8A, ZC3HAV1L, ACACB, CLK4, EIF5AL1, MAP3K12, WDR12, SLC1A4, CD83, BTG3, AMOT, IRAK2, DYRK2, MIB2, GBE1, TMEM217, ATF3, LAPTM5, MANBA, SESN1, DAB2IP, POLG2, EPHB6, PAIP2B, EXOSC4, LDLR, YRDC, TARBP1, TNFRSF9, ZNF528, NARS1, MAP2K6, RRAS2, HK2, PLCL1, CACNA2D2, TICAM1, FASLG, ESPL1, MPP7, GOLT1B, LYRM1, IL23R, PNO1, SATB1, FLT4, NOP16, MZT1, TNFRSF18, PSMB5, TSEN15, ZFHX2, SPHK1, SEMA7A, FRMD4B, TMC6, SLC7A5, PPIL1, JAKMIP1, AQP3, TRIB3, NDUFAF1, SLC27A3, SLC27A1, CNNM3, YARS1, TANK, SMAD3, ESPN, KMT5C, SLC41A2, PHB1, BZW1, YWHAE, KIF3C, CREB3L4, REEP6, ANXA2, SPSB2, PGK1, TMEM8B, NUDT7, RPF2, FBXL16, SNRPB2, IFNG, TANC2, PUM3, ANAPC10, DPYSL2, CXXC5, CDC6, RELB, PTGDR, TAP1, H3-3B, HPRT1, RBPMS, PTGER4, SNRPG, SUSD3, TARS1, LRRC37B, CDC14B, NUAK2, MAFG, ATP1A3, MMD, AKR1A1, WDR86, SCRN2, HNRNPAB, TNFRSF1B, ABTB2, PKM, CRTAM, ATP10A, SLC4A10, ELAPOR1, ATXN7L1, FRAT1, CA11, MAN1B1, RNF145, KIFC2, MRPL1, ETV3, RBM8A, FAM8A1, DPY19L1, MAPK11, CDC25B, SEC61B, CCDC6, SPRY4, VCP, MANF, NME1-NME2, EIF5A, NABP1, CDKN2B, JUNB, ATP2A2, ULBP1, BCL2, ADM2, ZBED2, PRSS35, GADD45B, EHD4, VIPR1, RAB33A, GLS2, LGALS1, PAICS, LTA, CXCR4, RBKS, EML5, RAB40B, TRIM66

Column: mmc2.xlsx-Sheet_1-Gene_Name_2
Genes (1186): HBEGF, POFUT1, MRPL1, NFE2L1, LRRC8B, TTC22, PAIP2B, SENP7, IGFBP3, TUBA1B, KLRB1, ATG16L2, SLC31A1, CAMK2D, RIMBP3B, DDX60, WDR86, SIAH2, PTMS, CLPB, NPM3, CCT2, SOD2, LAG3, ACP6, CTPS1, PASK, ZNF83, RIMBP3, CKAP2, CDKN1A, GART, CERS6, SUSD3, SHF, ANXA1, EPHA1, PRAG1, RTN4R, GZMK, LONP1, SCML4, SLCO4A1, AMOT, TRMT6, KCNQ5, NTNG2, RPL26L1, SNRPA, IDH3A, DHX58, IFRD2, RAPH1, CHAC2, CCL5, IDS, BZW1, PINK1, XRCC4, TMC6, ESYT1, ARHGAP32, HSPA5, TK2, TMEM229B, KLF2, CPNE2, MRPL13, CTPS2, RCL1, IGFBP4, PLCL1, CCDC6, SNRPD1, FASLG, CYP4F22, RALGPS1, EIF1, HMGB3, KCNK5, SLC39A14, LMNB1, MAPK8IP3, THBS3, GPT2, ZNF276, CDK4, CCL3L1, PARP15, SNRPB2, RELB, IQSEC2, TBX21, AK2, IL2RA, ATF4, CTDSP2, NEFH, IL21R, NDUFAF4, NELL2, XBP1, GNAO1, DHX33, TPPP, RBPJ, FURIN, EIF4A1, AMDHD2, SLC3A2, NUAK2, PDGFB, IL12RB2, POLR3D, DPYSL2, SLC35E3, RHOB, CRTC1, FTH1, PARP10, ESF1, EBI3, GZMH, PSMB2, HELLS, LAX1, TMEM208, STK38, NDUFAB1, WDR43, AHCY, POLR1B, CKS2, HS6ST1, CRTAP, SLC19A2, PFDN4, CHPF, ERRFI1, DDX1, TOMM40, MDGA1, DBP, USP13, KBTBD3, MAP4K1, FOSB, RAB37, TXK, MMP24, POLR3G, ACSS1, PSTPIP1, ELAPOR1, VARS1, ZBED2, C3AR1, P3H3, TFDP2, FBLN5, GAR1, BTLA, SNRPG, SLC27A3, MACROH2A2, RIOK1, UCHL3, IL15RA, ABTB2, UBE2S, PSMD8, ZCCHC18, ZNF652, LRP11, CHST12, VNN2, HK2, PIM2, KMT5C, CD101, VIPR1, TIMM17A, RAB29, HHAT, ZFP36L2, PYHIN1, CPT1A, JUNB, ANAPC10, NARS1, SORBS3, IRF8, CFAP44, RPIA, PRMT5, RWDD2A, HAX1, ZNF821, MRPL15, BATF3, ST3GAL5, TNFRSF8, SLC66A3, TSC22D3, LGALS3BP, LAPTM5, SOCS3, PYCARD, TAP1, CENPN, TMEM217, RPF2, CROCC, TP53INP1, FCGRT, TSC22D1, FAM89A, NEDD4, CACNA2D2, ABCA7, CCL4, MYB, PKM, AGMAT, RGS14, PTS, PPAT, BYSL, CLIP2, MAP3K20, HOXB9, MCM4, IL16, DCAF13, DHRS1, XPO5, HSF5, PUM3, LLGL2, PLEC, SCML2, SPOCK2, LMNA, RDH10, CTSO, DYRK1B, H3-3B, VDAC1, SGPP2, COA4, CLEC2B, PRSS35, MPP7, MAPK11, CCT3, PTPN22, LZTS2, NOC2L, ARHGAP12, SPON1, TMEM170B, TICAM1, SEC61G, HASPIN, NANS, DUSP4, ATG9B, PFDN6, LTB4R, PLD1, LRRC59, GIMAP4, PRDM1, RND1, ACBD4, TSPAN9, CAPRIN2, B4GALT2, PTCH1, SNN, SLC25A32, SESN3, TSPOAP1, ATP1B3, SLC35F2, SEMA4B, ZNF554, LRRC45, PNPT1, IL17RE, SAMSN1, ARSA, FBXL16, TRAP1, SYTL3, CCR4, DLD, PCK2, EIF5A, BNIP1, METRNL, CXCR3, CXXC5, S1PR5, PARP8, HERPUD1, EPHA4, PRDX4, WDR27, SIRPG, NKD1, SSX2IP, CCT6A, PARP4, MX1, MRPL24, PLEKHG3, TRERF1, FLOT1, LSS, RNF166, MAFG, RBMS2, NIFK, TUBE1, TENT5A, ADA2, SLC6A9, SELENOS, FOXP4, SLC1A5, ZFP14, VEGFA, NCS1, SOCS1, PUS1, KLF12, RASGRP2, ENG, IFI6, MEGF6, ARF4, LY9, ETF1, PPIF, PUS7, CYTH4, LTBP3, TCP11L2, NUDT15, B3GALT4, RABGAP1L, RBM8A, BCL3, GNA15, MAP3K8, RAB33A, CLSTN3, PHF5A, GCH1, NFKB2, ATXN7L1, HDAC11, ABLIM1, FES, CDC25B, CD69, FGD3, CCDC86, ORAI3, TPX2, SYP, TCF7, AUTS2, MYO1B, SLC25A23, POU2F2, EZH2, HSP90AB1, TRIB3, CRAT, ZFYVE9, BLM, RCSD1, TTC27, BCAS3, NAA15, QTRT1, IER3, CCL4L1, MAP3K12, FEZ1, SERBP1, TFRC, COL6A2, DRC9, ANKRD13D, TUBA1C, FBXO32, HELZ2, TARS1, CD84, NOC4L, NSG1, SPATA7, AEBP1, HSPA2, KLRG1, BCL2L1, PARVB, SUB1, PHF7, CARD16, XYLT1, RGS16, ATAD3A, ATP5MC1, WDR36, EIF3C, NEO1, NUP35, SLC7A5, UBA7, POU6F1, TIFA, TRAF4, TRANK1, SLAMF7, GDPD5, SPAG1, CEP68, IFIT2, GTPBP4, SYNE2, PAK1IP1, PPP2R2B, CYCS, ZC3HAV1L, MKX, CDC14B, BCAT1, TNFAIP8, TRAF5, NUP58, TNFSF13B, AARS1, MAGOHB, PIM1, VDR, MBOAT1, DDIT4, WHRN, DDX10, DHRS12, CALHM2, UTP15, MAP2K6, BMP8B, CD27, NIP7, ESPL1, RNASEL, PRX, PLAGL2, GPATCH4, ABCD2, ALOX5AP, FNDC3B, EIF5AL1, PFAS, SNRPF, GOT1, MIX23, RBM43, STON1-GTF2A1L, SESN1, TAF4B, BCCIP, CCDC59, LMAN1, DDX21, PGK1, JMJD4, RASSF7, HPRT1, ZFP36, SFXN1, MYO1F, B3GNT8, NLRC3, TANC2, GK, UBXN8, XAF1, LRRC37B, DYRK2, TMEM143, ASB13, ARHGAP31, ETV5, CXCR4, FRMD6, KIF3C, KIAA0513, BTBD2, LAIR1, AKR1A1, POP1, HSBP1L1, MCUB, SELENOW, PRDX1, KIF3B, NTN4, SPINT1, ACVR1B, LYPLA1, FAM8A1, PLEKHB1, ACOT7, GAB3, ZNG1F, SIT1, MVB12B, FOXP3, MDFIC, EGR3, FRAT1, FCMR, ZKSCAN3, EIF2S1, BCL2A1, CLU, ABCF2, CAMTA2, PLCG1, TEF, NSMF, SLC25A19, LYN, NDRG2, PDCD1, SLC35E2B, NR1D1, CARF, SYNE1, CSTF2, ARHGEF2, SELPLG, CD52, ID2, BAK1, PSAT1, SRD5A3, CCDC124, PLAAT4, STAT5A, ECHDC2, ADAM19, NFE2L3, POLR1C, BEND3, GHITM, P2RY10, CHN2, CD226, SREBF1, LTA, MRPL3, RNF168, MAGEE1, EHD4, AGPAT5, NRBP2, CD5, KBTBD8, GZMB, B3GALT2, BZW2, TBXAS1, GOLGA8A, ANK3, HSPA13, LDLRAP1, FERMT2, CD300A, RANBP1, SLC17A9, SNED1, FICD, PDIA6, HSPH1, ACKR3, MTHFD1L, LIF, HUWE1, EIF4EBP1, TAMALIN, TBCD, EXOSC5, TTC12, UBALD2, S1PR4, CLIC4, LYRM4, ICOS, CPNE7, TSEN15, TFB2M, ATP8A1, GIMAP6, SGK1, PSMD14, CCND2, AHNAK, CCT7, IFI44L, ERMP1, MZT1, SDC4, ACACB, SLC27A1, LMTK3, SPRED2, SELENOK, TXN, CD200R1, MTHFD1, UCK2, PLXND1, PPA1, SEMA7A, HAPLN3, SLC25A53, YBX1, DDX49, JAKMIP1, EPHB6, TRIB2, SEMA4A, OAS1, RBL2, ARPC5L, BRIX1, PGAM4, CCT5, TXNDC16, SEC24D, TJP3, PARVG, CSF1, ODC1, NOLC1, DPYD, FDXR, VLDLR, CREM, RCN1, GAB1, GPC1, MAPK13, POLD2, BOLA3, DIP2A, ABHD15, JAML, IRAK2, NUDCD1, SLC19A1, EIF3CL, NFKBIA, GLRX2, UTS2, MFGE8, NOP14, ZNF799, EML5, NDRG3, SESN2, NRIP3, LRP8, TPI1, PHB1, SHISAL2A, STIP1, CKS1B, ZC3H12A, RRP15, NFIL3, ISG20, IER5L, MSC, NAMPT, PGAP1, TMEM63A, LONRF1, SEC23B, CEBPB, CNR2, EPRS1, TMIGD2, PSPH, EPAS1, ZNF846, ADM2, ARHGAP9, NCAPH, ZFHX2, ZNF862, PSMB3, SEC61B, TTC16, SHMT2, DENND11, ICAM1, PIM3, CISD1, TRIP10, CTSA, RPL7L1, STX11, EGR2, BATF, PES1, PLEK, COL5A1, IFNG, EIF2B3, CYP27B1, GIMAP8, SMS, ZMAT1, SAMD12, AK4, ULBP1, NPTXR, ZNF449, CARHSP1, GSDMB, ARMC6, GTF3C6, UBXN11, TIMM10, TOMM34, IL23A, IFFO1, ZC3H6, LPCAT4, GADD45A, SLC25A22, NR4A1, SYNM, DESI1, SMTN, HACD4, OBSCN, YBX3, SUV39H2, PSMD1, GRAP, ANO8, HNRNPAB, CTLA4, FRMD4B, SLC1A4, SLC16A1, TNK2, POLR1F, GIMAP7, CD40LG, SINHCAF, CD80, DNAJA1, STARD9, PDGFA, ACSL6, AQP3, DPH2, ACTN1, SNTA1, ZBTB4, IL6ST, H6PD, HSPBP1, GADD45B, BTG3, AKAP5, CYTIP, INSIG1, PTTG1, SLC29A1, TMEM121, YWHAE, PSMD11, SPNS3, CAPN12, ILF2, PLA2G6, EGR1, TSR1, HSP90AA1, RAN, NDUFAF2, MPDU1, SURF4, NDUFV2, IRS2, KCNN4, KLHL8, HOMER1, NFAT5, ATP2A2, HSPD1, YRDC, TNFRSF9, YARS1, DUSP6, PRDX3, SLAMF6, SLC25A5, THOC6, MANBA, WARS2, SBK1, SAP30, PCMTD2, BOP1, HMGCS1, PCYOX1, TSHZ3, TPM1, SPHK1, SLC16A6, TAGLN, CELSR2, MAN1B1, PHGDH, SPRY4, METTL1, ECE2, MANF, ZCCHC24, RRAS2, DYNC2H1, NOP16, SIGIRR, DUSP1, EEIG1, SCRN2, CAMK2G, MYC, RPL22L1, SLC41A2, LARP4, UBE2N, MRPS23, ZMYM3, SRFBP1, MGST3, NMT2, TRIB1, WARS1, ANGPTL6, MMD, ATM, IL7R, FBXO6, POLI, ATF3, ZMYM1, EIF3J, SALL2, MTSS1, SIPA1, CHAC1, GNB5, RUVBL2, GTF2A2, ARSB, GPN3, SRSF1, GGCT, GGT7, CYBA, UTRN, NBPF15, TIMM9, CD55, EXOSC4, CTH, TRMT61A, TMC8, SNX30, MAMLD1, WDR3, CCL4L2, TBC1D5, THAP8, PILRB, CD83, IRF4, ITM2C, TACC3, IL23R, RBPMS, AGO4, FAM117A, WDFY2, PLAAT3, PSMC4, CARS1, PATL2, PGGHG, BCL9L, F2R, ARAP3, CDC6, POLR2K, PRR5-ARHGAP8, CCDC136, GM2A, ALYREF, ZBTB18, NOD1, PGAM1, ANKRD33B, SLC25A33, REEP6, NPC2, FASN, GNPNAT1, CCT4, RPP40, USP12, MEAK7, SAMD3, DDX60L, DCUN1D5, PSMD12, SELENOI, EVL, TRIM3, HMOX1, TNF, SCD, TWSG1, AGAP1, PLAC8, BLTP1, DUSP5, IARS1, IFT56, RASGEF1A, TMEM71, CLIC5, NOCT, GRPEL1, MTHFD2, C1QBP, AGK, NQO1, MCM6, ZNF593, HYOU1, ZNF831, TBC1D10C, KCTD15, NPM1, CD274, GCHFR, TAF13, WDR12, NR4A3, MRTO4, NAA20, MAK16, SMAD3, ABCA2, NR3C2, TPM4, MAPK6, EVI5, FLT4, GFM1, NDUFAF1, TNFSF4, ADCY7, C2CD4A, BBS2, TRAF1, ZNF226, ANO9, ELOC, ETFA, SLC7A1, ADSL, SERPINE2, CCL3, CCM2, TANK, PAICS, TC2N, RSL24D1, CDK6, CERK, RBM28, NHP2, TXNDC17, SFXN3, CHCHD2, SNRPE, ABCE1, RASA3, TMEM187, ZNF528, EIF4G1, SIDT2, UTP4, PCNX2, IFT140, TRIM6-TRIM34, SGSH, TNFRSF18, ANKRD13B, TMEM204, NLRP6, FARSB, ADRB2, SCFD2, HLA-DRA, MIB2, TLE1, CACNB3, CISH, PTGDR, TIMM8A, ACSS2, POLR2H, B4GALT5, SLAMF1, OSM, RBBP8, ESPN, ABTB1, ZC3H12B, NOC3L, THBS1, ISOC2, ZNF33B, GINS3, ENO1, VASP, LSP1, WDR46, PIK3IP1, GTF2F2, KIT, SLC43A2, SRM, ZIK1, PSMB5, POMP, ITK, HLA-DPB1, THRA, AMIGO1, CBFA2T2, OTUD6B, ELL2, CDHR1, ZNG1A, ITM2B, MRRF, GLA, VAMP1, B4GALT4, MRPL17, SORL1, NFKBIZ, MXD4, IL17F, PNO1, SLC27A2, ABTB3, IKZF4, PLCD3, NLN, NFKB1, DMTN, PLCD1, TREML2, GNG4, ZDHHC23, FABP5, IRAG2, IL26, STN1, SLC9A9, ENPP5, PSMC3, SOCS2, POLR1G, EED, BOLA2B, GDAP1, ZNHIT6, RALGPS2, GNL2, OSBPL7, NOL10, SGSM2, MFSD2A, STMN3, LTK, CNN2, ZNF792, EIF2S2, STARD5, CALU, LRFN1, PLEKHF1, SEH1L, GALNT12, YPEL3, MAFF, IER5, DCTPP1, RRP9, CEBPG, YPEL2, AKAP7, NUS1, PPIL1, PECAM1, PMAIP1, ZBTB32, EBNA1BP2, KPNA2, SNAI3, ACER2, NME1-NME2, KIFC2, BLK, SMARCD3, PRKCA, HPDL, TMEM8B, MOV10, RHPN1, TNFRSF4, PIGW, PFDN2, ARID5B, SLC38A5, KLHL24, SRPRB, TMEM107, TXNRD1, GPR155, JUN, DTX4, GAS7, GNG7, PTGER4, TIMM44, PLEKHA7, CDKN2B, NDFIP2, UFM1, CYP2U1, VCP, FKBP4, PRMT2, BCL2, UTP11, PSMD3, BHLHE40, YPEL1, CTNNBIP1, APOBR, GOLGA8B, CCL20, FARSA, CD244, SDF2L1, INPP4A
